Paper: PMC13691862
Gene lists read by software from the paper's tables and supplementary files (Rummagene). Names were converted to human gene symbols, whatever the organism studied; row order is not kept.

Column: bmjopen-16-10-s001.docx-6-Item
Genes (6): BAG6, C6orf47, CLIC1, GPANK1, MSH5, PRB3
